Paper: PMC4265749
Source: Rummagene, which extracts columns of genes from supplementary tables. Genes are given as human symbols even where the study used another organism, and not in the table's order.

Column: thnov05p0071.nxml--Gene
Caption: samples. Although the visual difference of CL intensity was not significant between normal and trisomy-**2**  Copy numbers analysis by MLPA and MNPs-CL systemMalePCDH19RSK4SRYDAZ1DSCR3DSCR4
Genes (5): RPS6KA6, SRY, VPS26C, PCDH19, DAZ1
